Paper: PMC8677679
Source: Rummagene, which extracts columns of genes from supplementary tables. Genes are given as human symbols even where the study used another organism, and not in the table's order.

Column: Table_1.docx-1-Supplemental_Table_2_Specific_primers_used_in_real-time_PCR_analysis
Caption: s, and 60°C for 60 s. Primers used in this study are presented in **Supplemental Table 2**  Click here for additional data file
Genes (9): C1QA, C3AR1, CD4, CD86, CD8A, LCP2, MRC1, SPI1, TYROBP
